Gene lists read by software from the paper's tables and supplementary files (Rummagene). Names were converted to human gene symbols, whatever the organism studied; row order is not kept.

Genes (10): NAIP, NLRC3, NLRC4, NLRP1, NLRP12, NLRP3, NLRP6, NLRX1, NOD1, NOD2
Column: oncotarget-07-50766.nxml--NLRs
Caption: and activation domain (CARD), or a baculovirus inhibitor of apoptosis repeat domain (BIR) (Figure **1**)  Inflammasome and non-inflammasome forming NLRs, functions and their ligandsNLRP3NLRC4NAIPNLRP6NLRP1NLRP12NLRX1NLRC3NOD1NOD2

Paper: PMC5226619
